Paper: PMC11053291
Source: Rummagene, which extracts columns of genes from supplementary tables. Genes are given as human symbols even where the study used another organism, and not in the table's order.

Column: mmc3.docx-1-Target_Name
Genes (112): MAOB, HTR3A, HMGCR, ADRA1D, GSTM2, GSTP1, CTSD, ADRB2, ODC1, F3, GSTM1, SULT1E1, JUN, GRIA2, CHRNA2, PLAU, OPRM1, NOS2, DPEP1, NCOA2, AR, HMOX1, DRD1, AKR1B1, PTGER3, TNFAIP6, SLC6A2, FASN, GSR, CDK1, AKR1C1, ABAT, IL2RA, OPRD1, PON1, CYP3A4, EGFR, SOAT1, RB1, PLA2G4A, POR, CDK2, PLAT, CHRM1, BCL2, PTGS1, DPP4, MMP3, CAMKMT, SCN5A, ADRA2C, KCNH2, CHRM5, PRSS1, EGF, RXRA, TOP1, F7, ADRA1B, IL6R, CHRM4, ESR1, MMP2, MMP1, NQO1, CCL2, ABCC1, ACP3, SELE, SOD1, MPO, GOT1, PPARG, LDLR, PTGS2, CHRM3, THBD, SLC6A3, ESR2, GJA1, GABRA1, ADRA1A, IL1B, CHRM2, MAPK1, COL1A1, HSPA5, COL3A1, ALOX5, MAPK3, MAPK8, CAT, PGR, VCAM1, MAP2, HSP90AB1, AHR, SLC6A4, ACHE, GSK3B, NCOA1, VEGFA, CA2, TP53, DRD5, INSRR, ACACA, CHEK1, PDE10A, NR3C2, CYP1A2, IFNG

Column: mmc3.docx-2-Target_Name
Genes (20): IL1B, ALOX5, MMP3, SELE, F3, HMOX1, SOD1, JUN, NOS2, RB1, IL2RA, ABCC1, PTGS2, CCL2, IL6R, GSTP1, OPRM1, VCAM1, IFNG, PPARG
